Paper: PMC12069424
Source: Rummagene, which extracts columns of genes from supplementary tables. Genes are given as human symbols even where the study used another organism, and not in the table's order.

Column: 12020_2025_Article_4167.nxml-Table_5-Unnamed_0
Genes (5): RET, SDHB, SDHC, SDHD, VHL
